Gene lists read by software from the paper's tables and supplementary files (Rummagene). Names were converted to human gene symbols, whatever the organism studied; row order is not kept.

Genes (34): ABCC9 CACNA1C DES DMD DSC2 DSG2 DSP DTNA EYA4 JUP KCNA5 KCNE3 KCNJ2 KCNQ1 LAMA4 LDB3 LMNA MYBPC3 MYH6 MYH7 MYL3 NEXN PKP2 PLN PRDM16 PRKAG2 RAF1 RBM20 RYR2 SCN3B SCN5A TNNI3 TNNT2 TTN
Column: 10554_2025_3474_MOESM1_ESM.docx-0-Gene_1

Genes (22): ANK2 BAG3 DSG2 DSP EYA4 HCN4 JPH2 JUP KCNE1 KCNJ2 LDB3 MYBPC3 MYH6 MYH7 MYPN RBM20 RYR2 SCN5A TNNI3 TNNT2 TRPM4 TTN
Column: 10554_2025_3474_MOESM1_ESM.docx-0-Gene_2

Paper: PMC12405037
